Gene lists read by software from the paper's tables and supplementary files (Rummagene). Names were converted to human gene symbols, whatever the organism studied; row order is not kept.

Genes (18): RPS18, RPS29, PSMD1, RPS16, RPS28, FAU, RPS23, RPS17, RPS15, RPS26, RPS5, RPS24, RPS19, RPS25, RPS21, RPS27, RPS13, RPS20
Column: main.nxml--Number_Sample; main.nxml--Number_sample; main.nxml--N_sample
Caption: (Table 5). The calculation obtained from WQI for drinking water samples is presented in **Table 7**  Data of sub-index (SI)S1S2S3S4S5S6S7S8S9S10S11S12S13S14S15S16S17S18S19S20S21S22S23S24S25S26S27S28S29S30

Paper: PMC5996164
